Source: Rummagene, which extracts columns of genes from supplementary tables. Genes are given as human symbols even where the study used another organism, and not in the table's order.

Genes (10): IL10, IL18, TNFRSF1A, CCL8, PI3, KRT18, HGF, CXCL10, IL6, IL15
Column: v1.xml-Table_1-Protein

Paper: PMC3282925
